Paper: PMC10714533
Source: Rummagene, which extracts columns of genes from supplementary tables. Genes are given as human symbols even where the study used another organism, and not in the table's order.

Column: 12865_2023_587_MOESM2_ESM.xlsx-sigMat_wo_T5-Table_S2_MM17_reference_profile
Caption: 10% of cells in each TME subset, comparing to all other subsets. Genes with log**2**  Additional file 2: Table S2. MM17 reference profile
Genes (1309): TLR2 PLEKHG3 SPON2 PLK1 CCSER1 MAPK1 PTPRK C2 CDCA2 CCNJL TEX15 RPH3A KLRF1 CTSW AQP1 CMKLR1 DNAH5 FGR TTC21A XCL1 CD163 PLTP DSC2 EHF SPI1 GALNT13 GNA15 GEM EVC2 SPTSSB CDC20 CDCA8 GRIA1 PTGIR CSMD3 CD7 TTC38 CHST12 KIR2DL4 KRABD1 COL4A1 PTGER1 DPP4 SELE UBTFL1 CCR4 SH2D1B ADAP1 PRICKLE1 LAYN TENM2 AURKB CACNA1I RAMP2 ADAMTS3 GALNT3 PRKAA2 LCN8 CSF1 GRIA3 NUDT16 ANPEP G0S2 BTNL9 ZC2HC1A FAM184A IL11RA FIGN ARHGEF10L IL7R CSMD2 PABPC1L TROAP MS4A4A HMGCS2 PHACTR2 PDE2A SAMD3 BCAM CCDC3 SKA3 TRIM69 RUMY4 BTLA SIRPG SDC4 SLC52A3 OTOA KIF23 OAS3 GFPT2 ONECUT2 LAG3 CPE MYO18B RETN AREG PRDM8 IKZF4 CCL4L2 RGS13 EGFR CLMB SLCO2B1 H2AC8 MYO1F NEIL3 ZBTB18 IZUMO4 ME1 PTPRD MCEMP1 PRKCZ KRT34 EPHA4 CD300LF ICAM5 BCAR3 CFI BNIP5 NEK7 BCL2L1 KIF24 ARHGAP22 IFI6 PDGFRB AR TSEN54 H2BC15 SAMD7 CACNA2D3 KLHL14 CISH EBF1 ELOVL6 MAF KCNK10 RAB40C SIK1 MEIS3 NPL ASGR1 E2F3 NRG4 VWF P2RX5 ESCO2 CXCL13 CYBB CPA5 IGFBP5 CAMK4 ZBTB16 KLRC2 HHEX NLRP6 PMF1-BGLAP CR1 CTDP1 HROB PCYOX1L GLT1D1 MMP1 BATF LRP8 PLK3 EIF4E3 CD4 DTHD1 H2BC11 IGLL5 P2RX1 FOLR2 ELL3 PDGFRL PIP4K2C IFI44 CIITA SIGLEC1 ARHGAP29 FOXD4L5 GREM1 E2F7 TSPAN7 HERC5 H3C15 KLRG1 PLA2G2A LILRB4 KAT2B SARDH CNR2 FABP4 TFF3 KSR1 LRTM3 PELI1 EGFL7 ODAD2 KNL1 HBEGF PGM5 TMEM163 CSF2RB ERMP1 SCML1 HSPA1B MYBL1 HTR3A STAB2 TUBA3D CKAP2L IGLL1 FLT3LG SLAMF1 SEMA6D ATP8B4 ADCY10 S100A9 STOX2 FCER1G ICOSLG FPR1 LATS2 FOSL2 GOLGA6A KIF2C BIRC5 RTN1 C17orf107 ZXDB RECQL4 MFHAS1 TREML2 GNG7 CDKL2 CNR1 SCN3A H2AC7 NOSIP PKMYT1 AKR1C3 PODN MATK GRAMD1C DNA2 CACNB4 KIFC1 C3AR1 TMEM132B PLAU FHIT CD40 LILRA2 LRP1B ROBO2 BAAT STIMATE-MUSTN1 RAPGEF4 TYMP DNAH11 LUM PTPRT DOCK6 MUC16 IL1RN ABCD2 XKR4 APOBEC3B NIBAN3 TEDC2 TNFRSF25 OR2T29 LIMS2 DBH PLXDC2 C6 NCF4 USP6NL DLGAP5 TVP23C-CDRT4 ZMYND15 H2BC18 FGFBP2 BDKRB1 GATA2 VSIG4 HASPIN ECSCR PLK4 PTTG1 RNASE6 MYO7B AOX1 CCR7 SYK EOMES KAZALD1 TLR8 ABCA12 CCL26 TMEM51 CLIC5 REEP1 APOBEC3G FAM3C PRKCE CLEC10A SPTLC3 KIF26A BCL11A KLHL25 CCDC167 HS3ST3B1 ANKS1B IL2RA SEMA6B MPEG1 SOX18 F10 PVALB PASK GRAPL NBEAL2 SIGLEC9 MSR1 EFNA1 CDA KLRK1 GPM6A MOBP SLC4A4 HECW2 PLCH1 SGPP2 PPP1R9A TNFRSF17 PRDM4 LILRA1 IFNG CD200 CHN1 UGT3A1 CD40LG BFSP2 STXBP5L HAS1 IL6 RASGRP3 GSC HMMR ABTB2 RADX UHRF1 CNTN5 ANKRD55 RASGEF1A COL6A5 HK3 SLC11A1 BCL6 PRRX2 ARHGAP24 TEK HSPA1A GZMB LZTFL1 HLA-DOB STAP1 DOCK4 PTPRR MTFR2 H2AC11 CDK14 PCOLCE VPREB3 MT1F CCDC141 GGTA1 TNNT1 ADORA3 RAP1GAP2 SLC9A9 THBS2 LRRK1 COL4A4 RGS18 VTCN1 CD19 ADAMTS19 EPHA5 SRCIN1 LGALS2 PRTG ASPM COL1A1 PAMR1 NTS TPPP3 MS4A1 DLL4 ZNF285 CD180 SCN1A ADAMTS8 APOE TTC16 ATP9A LILRB2 CD34 NCALD NEK3 PLAGL2 CD83 ACKR5 PTCRA FAT2 SATB1 CDK5R1 SLC2A9 TCL1A BICDL1 EXOC3L1 MFAP4 HSPB7 MUCL3 PLXNA2 WDR72 H3C3 KIR2DS4 EME1 LYVE1 GADD45A DTL C6orf141 TRABD2A RGS9 SPATA31D4 CASKIN2 CYYR1 KLRC4 ICOS CCNE2 HYAL2 ARMH1 P2RY13 HECTD2 PLD4 COL4A3 COL5A2 CBLB FAM110A PAWR SAMD1 TNF SLC6A16 CCL4 SORL1 DSPP CXCL14 TRAIP FRMPD2 LHX6 PHTF2 ERG ARPIN-AP3S2 ST14 LLGL2 MEF2C NINJ2 SH3TC1 VCAM1 CALCRL ABCA4 LEF1 HAMP TSPAN13 PTGER3 CCM2L XIRP2 TSPOAP1 HTR4 SLC38A4 WFDC1 C19orf38 ANLN FAM151A SPOCD1 DERL3 USHBP1 TREM2 COBLL1 CD8B GABRA4 PLAUR CLEC4D KIF20A CD14 PDZD4 COL5A1 FOXS1 CRIP3 AADACL3 CLEC14A MYH15 MMRN1 NETO1 HPGD TP63 TPX2 NIPSNAP3B OR52N4 WDFY4 ANXA1 COLQ CCL3 PTPN4 PDGFRA KIR3DL1 ERBB2 SULF1 NMUR1 HCK KLRC1 H2BC26 GLDC TNFRSF13C COL16A1 GLYATL1 EPYC MCM10 PTPN13 GATAD2A SH3BGRL2 OR2T5 H3C7 SLCO2A1 FAM135B SLC45A3 CPVL CCR2 CCNB2 FBP1 AQP3 HOXD9 CD244 FCRL6 CPNE5 EN1 SOD3 GFI1 HESX1 CLIC3 OR4F21 TMEM64 GZMH C1QA S100A7A BTNL8 DGKH GPR68 PDE7B OSBPL5 CD226 COL3A1 TGFBR3 NR5A2 ITGAM SCN1B S1PR5 TIAM2 PTGER2 CD79B EPHA1 PCDH17 CTBP2 SLFN12L SMOC2 PCDH9 LPAR1 SIGLEC14 SORD DUSP16 NCK2 APOB HSPB6 TAMALIN LRIG1 OR4F17 ARHGAP8 ATP13A3 NR3C2 CDCA7L RUMY2 SPRY2 CXCL10 FGF7 CFP CDCA5 CRLF1 RALGPS2 SYTL2 ITGAE PRC1 ATRNL1 NMB SLC38A11 OSBPL10 SPOCK2 OR4A5 GINS2 CDKN3 S100A8 TRPV4 NOTCH3 TNFRSF4 IFT57 SIGLEC7 ETV1 TSPAN33 CIT NAPSA SLC5A12 RAB20 GJA4 SCN10A IL1R2 COL19A1 OR4F29 TMEM144 RTKN2 FBXO2 KLRB1 IQCN TNRC6C KLC2 IGFBP6 IL21 LARGE1 FAM162B XCL2 NR2F1 PER3 RAD54L LAT2 SERPINA1 CCNE1 SLIT3 CSRNP3 FCGR3B TICRR ABCB4 CLEC4M SCN2A TSHR TOX CD177 HSD17B14 LHFPL6 CXCL11 BUB1 RASIP1 KMO H2AC14 MYZAP DPT ZMAT4 FIBIN CARD10 MND1 NCAM1 FES UGT2B10 AUTS2 GLRX5 H3C10 CXCL1 BARX2 H2BC21 TYMS TWIST2 LANCL2 STAM GPR26 PREX2 CENPA TBC1D9 CD163L1 LILRB5 ADIRF LYST PKDCC ABCA6 FLNA BANK1 PPARGC1A FUNDC1 PTGS2 MYB LIME1 CLEC1A NGF USP28 KBTBD8 APBA2 MAL LPA GP1BB SMIM43 STAG3 KRTAP2-3 OXNAD1 SYT14 B3GNT7 ZBTB7B ADTRP HCAR2 UBE2C HEPACAM CBFA2T3 ITPRID1 APOC1 ANK3 PRF1 TIMD4 NCDN APOBEC3H ERI1 TRIM43 CD8A LMO7 MMP15 FCRL5 CD300C ITGAD JAKMIP1 E2F1 INHBB DHRS3 ACVR1 CD1C CEP55 AGPAT4 DSCC1 CMTM1 HSPA6 OR5B21 SLC27A2 RNASE2 ITGA1 ITGA8 FCGR3A NTRK2 SPATA31D1 CCR5 PTN ZNF385D TEPSIN UBE2T KDR ITGAX VCAN FRMD4B KSR2 GZMM TK1 ADA CLDN5 TM4SF18 HTRA3 VDR SMPDL3A CMC1 VPS54 GZMK HYDIN CCNB1 S100A12 DCHS2 GFOD1 MAP4K3 GRAMD2B POC1A POU3F1 C12orf75 CD22 RHEX FST FOXD4L4 MYCT1 FMNL2 NCR1 TRIM32 QSOX2 MAFB POLQ SOCS2 COL14A1 MARCO METRNL TAF5L BCL7A PKIG ZNF79 FCRLA AUH CCN5 EFHD2 OSR1 SPSB1 CPZ RGMA CRYBB1 FCRL1 RIBC2 PPP1R26 TREM1 MAGEH1 ESPL1 BTK AXIN1 FAAH2 TNFSF9 TMEM150B GOLGA8T BLK TIGIT TCF4 PPP2R2B DUSP4 FLVCR2 FCRL2 ARHGAP10 TXNDC5 MMP25 GAPT TNFSF4 FAXC NCAPH ERCC6L ACVR2A GOLGA8S CLEC5A CYP2S1 CORO1B NAB1 ZNF608 SPAG5 HSPA12B EXO1 SULT1C4 LRRK2 AQP9 TXK MGAT5 SLC1A3 LDLRAD4 POFUT4 AFF2 MZB1 CLEC6A TBC1D4 ZBTB32 C1QC DNAJC6 ZWINT CENPW CDHR1 C12orf42 SPP1 UNC13C CDC25C WHRN HOPX PLB1 MYBL2 ARK2C SAC3D1 MKI67 NR4A1 CRABP2 NUSAP1 MGAT4B AOAH CCDC112 ANXA2R CD300A SEMA3F ERP27 CNN1 ADRB2 KCNH8 FOXP3 MAP7 GRPEL2 OIP5 PDE4A CCDC172 F5 VMO1 RELN PTK7 ASB2 CX3CL1 MXRA5 DLEU7 CAPN11 ROBO4 KDM6B AMIGO2 TCF7 LAIR2 AFAP1L2 PNPLA7 LGR6 CSF1R SHANK3 LRRC18 CXCL3 UNC5B COL8A1 TNFSF12-TNFSF13 KHDRBS2 ANKRD2 CXXC4 CSMD1 LDB2 CCL14 KIF15 DEPDC1B PCOLCE2 ALOX15B RAMP3 FCN1 KIF4A SFRP4 BEND5 ASGR2 MYO7A PHEX MRGPRF TYROBP ITM2C DHRS9 PPFIBP2 USP17L15 LRP2 PKHD1 MAST4 FBXO43 H3C4 CLEC12A PLEKHF1 CH25H CREB3L1 MTUS2 MYO1G RORA GRM5 ARSG SPOCK1 FLG RCAN3 HHIP GABRG1 ADAM8 NCF2 KIR3DL2 PPFIA4 RAG1 FGD2 ZNF154 LY86 MXRA8 PRAMEF10 MLC1 EAF2 PDCD1 SDK2 PAX5 IL12RB2 ABI3BP PBX4 TNFRSF8 COL6A1 CDK1 TTC24 PCDH15 THADA POMT1 GAB3 NKG7 WDR87 TSPAN12 KCNMA1 FCGR1A GPC3 SPHKAP KRT86 PBXIP1 LGALS9C IL1A CCL8 SH3BP1 ITGA11 PCSK1N RNASE1 AKAP6 GCNT3 FAM43A PBK NPR1 CLIC6 OASL MYOG OAS1 LY6G5C SRD5A1 OR52E2 OR2B11 DPP10 PLCG2 RYR3 CD79A SLC40A1 TMEM176B GPNMB ZNF860 ANK1 RPS6KA5 BASP1 CHRM2 BLNK ADH1B TMEM86A ETV7 MERTK FBLN7 ASF1B KCNC2 PKD2L1 ITGB4 ADAM28 CXCL9 GPR158 TMEM26 H3C2 TMEM37 PTPN12 ZNF385A TMEM71 FASLG TOP2A SREBF2 ZNRF1 ZNF740 CARD9 RAB31 RASSF9 P2RY14 TBC1D30 TTK CD72 RASGEF1B WSCD2 MATN2 HS3ST2 KLF2 FPR3 CST7 BCL6B TNFRSF13B H2AC6 MICAL2 ZC3H12C CCNA2 GADL1 PLCXD2 E2F5 NOD2 GPR84 POM121L2 IL4I1 NCF1 LDLRAP1 COXFA4L3 CXCL2 EDARADD WDR62 ESAM MEF2B LTA CDC45 VWA1 CCR8 BCL11B PRAMEF11 SNCG UNC80 NTM LOX PLVAP EHD3 MAOB CSTA ABCA8 PRAMEF6 RASGRF2 PKD1L2 RASGRP2 IL1B OSBPL7 SYT9 MOXD1 TSPAN32 PEAR1 COL4A2 ALOX5 H1-5 DAB1 TMEM63A TMEM255B F13A1 MUC17 VSTM1 CNKSR2 CX3CR1 SLC2A5 GRIN2A ENO4 C1orf21 FAM20C OSR2 ISLR CDH5 CD300LB SFRP2 HGF H2BC9 SDS BUB1B PLAC9 FAP SFMBT1 PZP CRADD SMAD1 FCRL3 DIAPH3 ANGPTL1 DOK3 PTGDR SRPX2 PARM1 SYNGR3 KCNK5 TMEM176A GABRB2 SNAP47 TMT1B GPR183 MED12L OTUD5 ICA1 TRIB1 NCR3 HVCN1 PGR BMX IL18R1 GATM MATN1 CHI3L2 MNDA HAVCR2 SCN7A GPR34 FAM174B SHC2 NUF2 ZNF512B CAVIN2 TNFSF13 C1QB FPR2 LRRC61 GPBAR1 CDKN2C ADAMTS9 PRAM1 KIR2DL3 CDH11 GNLY GZMA SPAM1 CRACR2B DKK1 IRF8 CSF3R FADS3 HS6ST3 CD200R1 CCL3L3 SLC8A1 RUBCNL DCN SYTL3 FAM177B TFEB GALNT18 KLRC4-KLRK1 SH3TC2 HDAC9 RGS4 PNOC HIPK2 FDCSP OLR1 COL1A2 SIGLEC12 FCER2 TBC1D8 PITPNM2 KIR2DL1 NR1H3 SPC24 FREM1 CD160 CADM1 KLF3 CTLA4 KLRC3 USH2A RAB27B C1orf54 ARHGEF15 ATXN1 TIE1 RUMY1 CD1E HOXC8 DCC CDCA3 CXCR5 TDRD10 CEACAM4 CPNE7 EPHX2 ZBED2 E2F8 IGF2 ZNF165 LGALS9B OR4C12 TLR9 COMP HPGDS IKZF2 KYNU DNAH2 IL18RAP RADIL GBP7 ADAP2 SLC35F2 PRRX1 CD33 IGSF6 CAPN12 PLEK GRIA2 ART4 GAB1 TIAM1 MUC4 SERINC5 TCEAL7 LYAR ZNF683 EBF2 SNTB1 TNIK ERBB4 LGI2 PLN HP HMOX1 CASZ1 NCAPG TNFSF8 PRR5L MOB3B CEBPA FRAS1 KCNMB1 TNFRSF18 LFNG CR2 TNIP3 CXCR6 CPNE2 LIPN CLRN1 NRXN1 DLG5 CLEC17A TENM1 ZNF711 H3C8
